Gene lists read by software from the paper's tables and supplementary files (Rummagene). Names were converted to human gene symbols, whatever the organism studied; row order is not kept.

Genes (8): HGF VEGFA ANG LPL CEBPB GAPDH FGF2 PPARG
Column: KADI_10_1932355.nxml--Gene_name
Caption: according to the manufacturer’s instructions. The primers used for real-time PCR are shown in **Table 3**  Primers for the real-time polymerase chain reaction of the fat graftsHGFFGF2VEGFAANGPPARGLPLCEBPBGAPDH

Paper: PMC8172157
